Paper: PMC3784647
Source: Rummagene, which extracts columns of genes from supplementary tables. Genes are given as human symbols even where the study used another organism, and not in the table's order.

Column: v1.xml-Table_2-Protein
Genes (34): ARRB2, CBL, FN1, CFTR, TAB1, EIF1B, SUMO4, TP53, PPP2R2B, TNFRSF1B, REL, MCC, TBK1, DYNLL1, RAF1, SMAD3, PLG, CASP3, EIF6, PTMA, RIPK1, NFKB2, RELB, PRKCD, TRAF6, ACTB, CTSB, S100A1, LARP1, ARRB1, ARF6, SMAD2, IKBKG, VHL
